Paper: PMC8854603
Gene lists read by software from the paper's tables and supplementary files (Rummagene). Names were converted to human gene symbols, whatever the organism studied; row order is not kept.

Column: 41467_2022_28585_MOESM5_ESM.xlsx-Table_S3-Unnamed_13
Caption: genomics changes at the loci of parrot gene losses. Among the 74 lost genes, **2**  Supplementary Data 2
Genes (33): ATP5IF1, CNR2, CSAD, DCPS, DNAJC8, EI24, EIF3I, EIF4B, EYA3, FAM167B, FOXRED1, FUCA1, GALE, HTR1D, KPNA6, LUZP1, PARP3, PCBP4, PNRC2, PTAFR, RARG, RBM5, SIRAL1, SLC61A1, SPRYD3, SRPRA, SRSF10, ST3GAL4, TIRAP, TMEM234, TNS2, TXLNA, ZNF740
